Source: Rummagene, which extracts columns of genes from supplementary tables. Genes are given as human symbols even where the study used another organism, and not in the table's order.

Genes (19): AKT1 ATM BRAF BRCA1 CASP8 CHEK2 EGFR ERBB2 ERCC6 KRAS MAP3K8 NQO2 PHB1 PIK3CA PPM1D PPP2R1B PRKN TP53 TSG101
Column: 1752-0509-8-S3-S3-S1.xlsx-Sheet1-Breast_Cancer
Caption: the tissue-specific Katz method to predict disease-gene associations for each query disease. Additional file **1**  Additional File 1  Click here for file

Genes (19): ABL1 CANX CASP10 CFLAR EGFR ERBB2 ERBB3 FADD GRB2 HSP90AA1 KRT8 NR3C1 PEA15 PIAS1 PLCG1 PPP2CA PTPN1 RAD9A STAT1
Column: 1752-0509-8-S3-S3-S1.xlsx-Sheet1-Unnamed_1
Caption: the tissue-specific Katz method to predict disease-gene associations for each query disease. Additional file **1**  Additional File 1  Click here for file

Genes (20): ABL1 CASP10 CDKN1A CFLAR EGFR EIF2AK2 ERBB2 ERBB3 FADD GRB2 HSP90AA1 NR3C1 NUCLEOLIN PEA15 PIAS1 PLCG1 PPP2CA PTPN1 RAD9A STAT1
Column: 1752-0509-8-S3-S3-S1.xlsx-Sheet1-Unnamed_2
Caption: the tissue-specific Katz method to predict disease-gene associations for each query disease. Additional file **1**  Additional File 1  Click here for file

Genes (20): AKT1 ATP2B2 BRAF CASP8 CCND1 CDKN2C CEACAM8 CHN1 CREBBP DSG2 DSG3 ESR2 HDAC1 MAP3K8 MAPK1 MED1 PIAS3 SP1 STAT3 TP53
Column: 1752-0509-8-S3-S3-S1.xlsx-Sheet1-Unnamed_3
Caption: the tissue-specific Katz method to predict disease-gene associations for each query disease. Additional file **1**  Additional File 1  Click here for file

Genes (18): AKT1 BUB1B CCND1 CTNNB1 DCC EP300 FGFR3 GCK HMGA1 HNF1A HNF1B IRS1 LIPC MAPK8IP1 MTNR1B PPARG RETN TP53
Column: 1752-0509-8-S3-S3-S1.xlsx-Sheet1-Colorectal_Cancer
Caption: the tissue-specific Katz method to predict disease-gene associations for each query disease. Additional file **1**  Additional File 1  Click here for file

Genes (19): AKT1 CDKN1A CTNNB1 EGFR GRB2 GSK3B ILK KRT8 MUC1 PDPK1 PIK3R1 PIK3R2 PTPN1 PTPRF RRAS2 STAT1 STAT3 TCL1A TYK2
Column: 1752-0509-8-S3-S3-S1.xlsx-Sheet1-Unnamed_5
Caption: the tissue-specific Katz method to predict disease-gene associations for each query disease. Additional file **1**  Additional File 1  Click here for file

Genes (18): CASP10 CDKN1A CFLAR EGFR ERBB2 ERBB3 FADD GRB2 GSK3B HSP90AA1 ILK KRT8 PDPK1 PLCG1 PTPN1 STAT1 STAT3 TCL1A
Column: 1752-0509-8-S3-S3-S1.xlsx-Sheet1-Unnamed_6
Caption: the tissue-specific Katz method to predict disease-gene associations for each query disease. Additional file **1**  Additional File 1  Click here for file

Genes (20): AOX1 ATP2A1 BGN CDH6 CDH9 DDIT3 DSG3 EIF4E GAP43 HNF1A INSR JAK1 JAK3 MAP3K10 MAPK8 MVD PPARG RXRA SHC1 SOCS1
Column: 1752-0509-8-S3-S3-S1.xlsx-Sheet1-Unnamed_7
Caption: the tissue-specific Katz method to predict disease-gene associations for each query disease. Additional file **1**  Additional File 1  Click here for file

Genes (20): AKT1 APBB1 APBB2 APBB3 APLP2 APP CANX CTSD ERBB3 HLA-DMB HLA-DRA HSD17B10 ITGB2 KLF4 LRP1 MAX NCOA4 PRPF40A SERPINA3 TGFB1
Column: 1752-0509-8-S3-S3-S1.xlsx-Sheet1-Unnamed_9; 1752-0509-8-S3-S3-S1.xlsx-Sheet1-Unnamed_10
Caption: the tissue-specific Katz method to predict disease-gene associations for each query disease. Additional file **1**  Additional File 1  Click here for file

Genes (20): ACTB APBB2 APC APP ASGR2 ASPA BLMH BRAF CBL CHFR CREM DNMT3A GAPDH GRB2 GSK3B KAT5 KLF6 NOS3 PARP1 SHC1
Column: 1752-0509-8-S3-S3-S1.xlsx-Sheet1-Unnamed_11
Caption: the tissue-specific Katz method to predict disease-gene associations for each query disease. Additional file **1**  Additional File 1  Click here for file

Paper: PMC4243117
